Paper: PMC12721125 (part 14 of 164)
Source: Rummagene, which extracts columns of genes from supplementary tables. Genes are given as human symbols even where the study used another organism, and not in the table's order.

Column: peerj-13-20467-s006.xlsx-c5_go_v2023_2_Hs_symbols-Unnamed_54
Genes (2179): COPS8, APOL2, GADD45A, ITGB2, BABAM2, H2BC8, DICER1, CMTM6, APELA, CDK5RAP1, CNTF, SYTL2, RRAGC, DPEP1, AZI2, PSEN2, FGF23, BCL7A, ADORA1, TINAGL1, EPB41L5, SDCBP, CDKN1A, GABRE, GRIK3, NDUFB2, KIF5A, SERPINF1, FOXE1, HAND2, C1S, PLPP7, MED27, SERPINB5, ANGPT4, EPS8L3, RPL5, CA9, AMOTL2, ACSL4, CDH3, GATA3, DMPK, CPLX1, S100A8, RPS6KB1, C1R, STAT3, NOG, CLTA, PRLH, ANLN, DUSP3, CCR1, WAC, AGR2, DCAF4L1, S100A7, NDRG2, HLA-E, CRYM, CDON, RAP2B, AXDND1, WDR24, INO80D, PIAS1, C14orf39, ATF2, SLC52A1, ARL6, CASP7, AK2, KCNQ1, LPAR1, CBLB, CHRM2, XPO1, PINK1, DUSP22, MDM2, RTN4, WNT1, DLD, EZH1, CARTPT, HAPLN2, AVP, HMGB1, LEP, MBD4, TRPV5, ASF1A, SLC6A11, LRRTM1, DRGX, HNRNPAB, TIGIT, UBE2T, IL18RAP, U2AF2, SSTR5, EIF3D, BCORL1, SERPINB7, DLAT, TSPO, CAV3, COL7A1, BATF3, SLC2A1, PDGFRB, CARMIL3, HSP90AA1, NUBP1, HOXC11, APH1B, MED15, CYP1B1, IL4, SLITRK4, STMN1, NR4A1, ATG7, CABP4, CLIC2, HES1, BIRC7, ANG, AGO3, PRKAA1, CD55, MRPL3, UFD1, DERL2, GOLGA2, BMP1, TMX4, ID2, NKX2-5, ALDH4A1, OSBPL8, ALB, ACER2, CWC22, KCTD10, ATF7, RCVRN, SUMO2, CLPTM1L, AMPH, CRIPT, ACBD7, HSPB1, GBP1, APOBEC3A, ACSM1, PRSS37, MACROH2A1, H1-8, DTX1, SLC17A8, ITLN1, VRK1, CAD, MCL1, PGR, WWTR1, GABPA, PHF21A, ARHGEF4, FOXA1, TRIM58, PTPRC, FCGR1A, TNFSF18, ELOVL4, TRIM28, HNRNPD, EYA1, CRB2, CATSPERD, LRPPRC, ATP5PF, PSEN1, NXT1, CBFA2T2, GCNT2, ARF3, POU4F1, SUPV3L1, TIMM50, RB1, ISG20L2, CHMP2B, CMTM3, HTD2, MUC20, KCNH1, CYP2R1, C1QL1, RAET1L, EIF4A2, HLA-G, CASP2, CELF1, LAMA5, ENOX2, CCND3, RNF113B, SLC5A1, NCBP2, LIPA, AKT1, FGF7, PPP2R1A, PCSK9, MTHFD1L, HCFC1, SUSD4, RPGRIP1L, RCOR1, FSTL5, ZNF692, TGM1, CLDN18, CPT2, ATPSCKMT, RAD1, AOAH, GAB2, CASK, COMMD1, SPDL1, AKT3, KDELR1, RIOX2, CYP4A22, ADCY1, ENO1, DAZ4, PTPN11, CD209, CXCL13, COBL, CLNS1A, FYN, DDRGK1, RDH11, SMC5, NUDT5, AICDA, CCL3, P2RX4, PPP1R9B, BCL2L1, USPL1, VEGFA, INSIG2, SNX4, CUL3, APOA1, COL17A1, CPNE7, KLHL3, HACD4, DYNC2LI1, ITGA2, UNC119, IRAK2, CEP290, DLC1, SPIRE1, FSTL4, SEMA5A, PAK2, GABARAP, PUM2, DAXX, MAP10, GSTP1, DBN1, ACSM5, RHOA, PLA2G7, RNF126, SREBF1, FAM3B, ARHGAP30, PRMT1, NELL1, CIAO2B, CCR2, FFAR2, PLAAT3, CREBBP, GRIN2A, FSCN1, SCX, SYT9, ATP2A3, BCL2, GRK4, SMARCB1, ASIC4, RSPH6A, BOLA3, RBM15, HDAC7, NDST2, ACOT2, XYLT2, IFNA14, NFATC2, CYP3A4, LPCAT2, FASN, RAB43, TRIM37, MMP14, ATP13A5, SLC18A2, ACSL3, SEMA6D, VAV1, ARHGAP22, KLHL25, BLK, CFAP69, FN1, PARVA, GRIN3A, SRGN, DNAJC4, H3C8, SPACA1, CTNNA2, HOXB6, POU4F2, CD1A, PRRX1, HLA-DRA, MFSD2A, SLC26A5, SOAT2, CYP8B1, KCNA2, UBE3A, SNAP25, ROR2, FOSB, L3MBTL1, P2RY1, GSTZ1, CD46, LHX2, STN1, ANO1, SLC3A1, MTNR1B, PXYLP1, CNR1, CSF3, FEZF2, RUVBL1, DNAJC30, PHF12, RAC1, MAPK9, SLC9B2, VAMP3, MAPK3, HGF, PPM1B, FDPS, ARRB2, YTHDC1, PNLIP, CSH1, IFNG, IL1RAPL1, CCR4, ANKRD17, PIGV, PTX3, VHL, AFP, ADSL, MED12L, ZNRF3, EPHA8, GLI3, PTGES2, DDIT4, CYP4V2, KIF14, CDYL, SYT6, BCL10, APOH, DCAF6, REXO2, EFEMP1, WNT7B, KRT77, LYZ, MTM1, IFNA2, TULP1, COL6A3, NDUFA10, TAF11L2, TSLIG3A, TP53I3, ARHGAP44, CCDC186, MET, PLEKHO1, SPTBN1, ECE2, ZC3H12A, CIBAR2, SENP3, JMJD4, BCL7C, ROCK1, ATP1B1, PARP16, BAIAP3, NMNAT1, MYOCD, BLOC1S5, SERINC3, EHMT1, EPHB1, AUP1, CD101, UROS, IL12B, ESRRB, SERPINE1, HTR4, LGI4, ITGA8, PLA2G5, FAN1, CLEC12B, KIFC1, TRPV6, NOS2, GUCA1A, CACNG8, OTX2, KMT2E, CREB3L3, SPRR2B, NDP, CPTP, CDK10, FUZ, MAPK8IP2, BRSK1, TNFRSF1A, LPL, HTR3A, TNNT1, DAND5, EREG, CDK5R1, CHRNB2, NDFIP1, EPS8L1, SMG6, RAB7A, ILF3, OSR1, DHRS7C, CD14, SHLD1, HNRNPC, TEX264, F2RL1, ELL3, SETDB1, PLA2G2D, NFE2L2, CENPN, H4C9, RPL36, SMG1, CTDSP2, GP6, HDAC6, GH1, DBNL, ATP1A4, DBI, CLU, ZNF335, CLASP2, ZCCHC7, RBP4, EPHA2, PP2D1, F9, TRIM13, CCDC88B, IQGAP1, CYP51A1, CD74, PDGFB, LMOD2, RAB11A, MATR3, GLRA2, C7, KCNAB1, MSL3B, MYOZ1, ENY2, CD109, CAMLG, FBP2, TRPM4, PARP3, FOXP1, KLRC2, PBLD, LPAR3, KDM1B, ZBTB1, NOXO1, GNS, MRE11, NFKBIL1, PABPC1L, ZMIZ1, SLC43A1, FHDC1, GALR2, DPM2, TRAF3, NFKBIZ, GAPT, CBFB, OR5D13, DHRS7B, F3, QPCT, EYA4, CUL7, CHMP4A, HDAC4, GPR37L1, EPHB2, ERMP1, SLAMF1, MAP2K5, TOR1A, PDE8B, ALKBH1, ERLEC1, SLC25A4, CDKN1C, CLIC6, MYO7A, TTPA, MYLK3, GABRA6, NNMT, RAB3D, IL2, HIPK3, IL21, CYP1A1, CEBPE, GCC2, CSF1, NR4A2, SLC36A3, MBD3L3, CDC50A, GNGT1, ADRA1B, RAP1A, EIF3H, FOLR2, CASR, CD226, CBX4, BRCA2, NUAK1, YAP1, BCR, DZIP1, RPL26, SOX8, AR, KCNJ8, GRIK2, ATP6V0D2, BCL11B, CNOT8, MON1B, ATG14, ARHGAP33, CHTF18, RMDN1, KCNIP2, EHD4, RNF5, TAF1L, BRME1, GEM, JADE3, HCRT, COL6A2, DNAJA3, S100A10, ASCL2, PTPRO, ARAP1, TRPM2, RAB5IF, SCO2, ALPK2, OSBPL10, BRD1, MFSD2B, FADD, ARNT2, CARM1, LPO, HES5, NEUROG1, SLC16A10, UPP2, RNF168, ABL1, TNF, SMO, SCRIB, CCDC170, PRKG1, MAEA, PTPRS, BIRC3, POLR2I, AMN, ORC1, KIF2C, GRB10, CHD7, BMP7, OPN1LW, TYR, NRP1, KMO, CYP2W1, IL6, CD44, PXDN, APOC1, DUSP18, OLIG1, CCR7, BCAT2, ATP2A2, SNAPC3, PHACTR2, ATP2A1, CFAP206, APLP1, CXCR4, SFRP1, CDKL5, B4GALT4, SDHD, SGF29, GUCD1, HOMER1, KIAA0319, PIAS2, ATAD3A, BLM, GSK3B, CXCL6, DENND2C, CXCL8, LAMTOR2, NDUFA6, STMP1, GDNF, TTYH1, CX3CR1, OBSCN, GBX2, DGKQ, PAX8, MAPT, UPP1, KDM5B, NHERF1, FGF2, MSX2, SLC35D3, POSTN, PPP1R15A, MMP25, NIN, GRPR, ELAVL1, AMFR, MT-ND4L, FURIN, DRD4, CRYAB, TGFB2, IPO4, DCDC2, ARL13B, CYP11B1, ANXA7, CD1E, SCIMP, MRPL58, B4GALT5, CAMK1G, SOX4, KLHL41, IFT122, DHCR24, RPGRIP1, CXADR, HPSE, NEDD4, SPG7, DLG3, STAC3, CNIH2, CDC73, PRKAA2, TAS2R38, TCIRG1, DYNC1H1, FXYD3, MECP2, NUBP2, TAFA3, MED1, CER1, SOCS5, TXN, ATP5PO, SPON1, CDKN2A, PHF2, CHMP4C, GABRB1, ATP2B2, EHMT2, RNF139, LEO1, GSN, TAFA2, PDE7A, AMIGO1, KCNJ16, BBS4, SLC25A47, PMAIP1, ZBTB16, ASB1, BID, ELOVL7, GABRQ, HOXA9, GDF5, SLC11A1, RPS13, CACNA1C, PTGES, GALNT8, SASH3, SH3BP1, FOXC2, ASNS, RPS9, FEZ2, NAGLU, CSNK1G1, PHAX, MSN, FABP6, DCT, GNPAT, SESN2, NDUFV2, CCL23, TKTL2, ATP5MF, HLA-DOB, CLDN34, ZFPM1, YWHAE, PEF1, FGA, STAMBP, CD33, NKAP, VPS13A, GABRB2, HNRNPU, PWWP2B, DYRK3, DHH, RIMS2, CD3G, CYFIP1, APPL2, EFTUD2, FBXO6, CDC42, MTHFS, AP3M1, ATP6V1A, ASPH, HFE, TRAPPC13, PDCL3, PAIP1, ARX, SOAT1, ATP6V1H, CDC14B, WDR77, SRGAP2C, CXCL10, RDX, SETD4, IKBKE, FGFR1, DHX38, PPARG, CFTR, NKAIN4, ASPSCR1, WNT4, CAV1, CASP8, ESYT1, FMOD, DCST2, DDX5, SEPTIN2, GSTCD, HYOU1, NUP62, FBLN1, CAPG, BORCS8, HACD1, CCNL1, H3C12, PLEKHA1, RYR2, SCN1B, AGTR2, CD9, NKIRAS2, CACNA2D3, ALDH2, PRKCQ, MTA1, FMN1, KLHL40, GCH1, KCNH8, COPS5, SMPD4, ASAP1, WASL, ANGPTL7, CDH20, FGG, DDIT3, CSF2, COQ9, DCTN2, ITGB5, ZMYND11, TLR2, MS4A1, ASH1L, REN, NKG7, NAXD, DNAI2, IFIT5, CPLX3, ANP32E, PDCD6, KDF1, UCK2, FHOD3, OPN1SW, CYP4F8, CRY2, CDH1, CACNA2D1, SLC5A3, GAS6, IL18, DAP3, SCN5A, HOXB7, DACT2, RPL11, BRD7, CCL3L1, GPER1, CCN4, DDX25, CCL25, PAFAH1B1, ERCC1, ANXA1, SULF1, DCAF5, FSIP2, PRMT3, JAG1, DIRAS3, FABP4, SEMA4D, SLC39A10, PICK1, ARHGEF40, WASHC3, MAPK1, XCL1, DAGLA, CORO1A, DTNBP1, NMB, CDH2, AXIN1, PTPN22, CD47, HSPA1A, CALM1, LCAT, IWS1, TRMT11, CTNS, FOXB1, CLOCK, ERFE, PRDX1, PPARA, ZNF675, EPHA4, CALM3, SFR1, OGT, CCL4, SLC6A3, ISG15, CITED1, HERPUD1, DHRS3, MIF, PAM16, CALR, RPL8, DVL1, TUBG2, PANX1, PIK3CG, CEACAM8, LGALS9, CCNB1, HTRA1, SIRT6, BMP4, LMOD3, KAT5, HLA-DQB2, ATP11C, TEP1, SPTSSB, HIF1A, DKC1, MACF1, PTK2B, EMC1, UCN, GZMM, CYRIB, ANXA3, SDC1, SPN, DNASE1L2, SPAST, FLNA, B4GALT1, FFAR3, ASAH2, CCL13, GNB5, HNRNPA3, CTNNA1, PROC, GRM1, C3, SLC7A9, RECQL4, UBTF, SLC7A13, CD276, NOS3, SPTLC2, CDC42EP1, DUSP10, NTSR1, AMDHD2, EFNB2, MIA3, INHA, DCDC2C, BRDT, ENKUR, HSP90AB1, CDKN2B, DDX21, NEK2, TICAM1, CACNA1H, CLSPN, RARRES2, MRPS30, SULT1A4, IRF4, CDK5R2, ECSCR, FZD5, F2R, COX6C, N4BP2L2, IL1R1, MNAT1, MEGF10, BANK1, LGALS2, PIK3R2, GPX1, TLR6, CTNND2, RPS21, FMR1, ALG9, NUP58, PRPF8, NAGA, HEXA, PFKFB2, RABGEF1, PDGFRA, ROPN1, GTPBP4, KCNH2, KDM3A, LRRC38, AQP11, INTS6, COPA, SLIT2, GPR27, ARHGEF5, RPS3, EFR3A, SHANK3, UGT1A7, NABP2, RPTOR, DDX47, CD300H, TPR, SYT7, SLC28A1, FGF18, DIPK2A, RNASET2, ADGB, CEP97, PLCB1, IGF2, DMD, SAV1, SLC36A2, KDR, ALOX5, MAS1, CEBPA, LALBA, CA4, CLIC4, SPTBN5, EFNB3, PGM5, EFCAB7, PERP, EML3, ANKS4B, ALKAL2, TSC1, APP, ATAT1, RPS6KA1, DSC2, GRN, NINJ1, PRKAR1A, FRS3, GNRH1, GATA1, SPTA1, SORD, DRAXIN, SORL1, PTP4A3, GLDC, GLRA1, CSE1L, SELENOS, ARMC9, PINX1, PPM1D, SLC29A2, KASH5, ADAMTS13, ADGRF5, ZC3H14, CLSTN3, DAPK1, BIN1, ATP6V0D1, CEACAM1, CASC3, P3R3URF, TMPRSS2, BABAM1, RIPK3, HTR2C, NRCAM, CHAMP1, GOLGA8B, HESX1, ITPR1, DECR1, TNNI3, EXT2, BIRC2, USP7, ACOXL, SVIP, DYRK1A, CBX8, STAT5B, RNASE6, VAMP7, MED25, NEDD4L, ATIC, ETFBKMT, MDFI, TNR, TPPP3, CD34, CDK1, ACOT4, EZR, ATP6V1E1, HMCES, SLC24A2, FXN, ERGIC3, PLTP, S100A9, RAB3A, OPRL1, WSCD2, RBBP4, STEAP2, STC2, SMAD3, CDK11A, CABP1, NRXN2, CRKL, EHHADH, QTRT2, ARHGAP17, AIM2, NAT8, FRG1, TLR1, DHX37, TWIST1, C1QC, KRTAP10-4, DDX3X, NPHP1, TMCC1, RGS12, AKAP12, SYNGAP1, CHUK, KLHL22, C5AR1, FOXO1, EIF2AK1, CST5, ARHGDIA, CORO2B, VCAM1, MRPL28, IP6K2, RNF169, BEST3, SMAD2, CLMN, DEFB106A, HDAC2, ARHGEF7, ESRP1, DDX20, TNNI2, ARRDC3, ENPP7, ZSWIM2, CEPT1, PTPRJ, HPS4, LEF1, SYNPO2L, BECN1, OAS2, CD86, MESP1, KCNS1, CACNB2, PTGS2, SYT5, ADRA2C, ALPK3, BEX3, LBH, E2F2, MMAB, MCM6, NTRK3, AUTS2, SHOC1, STC1, TAF10, LDB3, WNT10B, ZMAT2, IFI16, EIF3A, PSMB6, RASGRP1, SNU13, GCDH, COL1A1, ARFGAP3, HRG, EIF2B4, PDCD5, KIAA0753, SLC16A2, POLQ, MC5R, MAP1LC3B, TMED2, PIK3CD, TADA2A, EXOSC8, BCAR3, MUC1, CPEB2, PPP1R16B, CACNB3, GJD2, CDK3, NF1, STK24, CTNNB1, NPS, IHH, ROBO4, ST6GALNAC6, ASCC3, ASB4, WDR5B, CDC5L, ANK3, LIPG, TWF1, PRMT5, MAOB, C2CD5, PTN, CNTN1, PHOX2A, MAPK7, TBCD, DSCAM, FGF8, RTEL1, HADHB, FREY1, TRPC5, STING1, CCL19, BLCAP, ST3GAL1, ATP2C1, RAB8A, SLC17A6, BMP2, ALG11, GBP2, KPNB1, CREBL2, TACR1, RP1, GCSH, CXCL11, QARS1, BMX, DNAJC3, PPP1R2, NUCLEOLIN, CCL24, SASH1, CEP162, AMACR, SI, RAD17, KNDC1, INCA1, CYP2F1, APAF1, BAIAP2, CHRNA7, PTPN3, NECAP2, CNP, DENND1B, SRC, CCN3, GRPEL1, DNTT, NR2E1, RPS18, WHRN, FXR1, GNA13, ADK, SPTBN2, ADIPOQ, FERMT2, FASLG, SLC43A2, MAPKAPK5, CAMK2G, CLN3, SUMO1, DXO, CACNA1D, TNNI1, COX4I2, GRIN1, FABP5, CCNE2, AGAP1, PLA2G1B, GDI1, EMG1, OSTN, EXOC8, AQP1, ANKRD13D, CEACAM5, EDN1, DCHS1, C20orf173, RASD1, IL16, PGM3, MICOS10-NBL1, FFAR1, PRICKLE4, LDLR, CDKN1B, TMEM100, TMC1, MAFB, FZD6, BOP1, SYT10, STX4, NFATC4, B3GNT2, CD53, PPP1R3B, NR1D1, RELA, C1GALT1C1, POLB, CEBPB, MTMR9, TCFL5, DAB2, CLEC3B, FGF10, DNA2, P2RX7, NTMT1, IGF1, GOLGA8G, MRPS18B, NETO1, IFT20, H3-3A, MTOR, ANKRD27, STXBP1, TADA2B, LCE2D, GIP, KCNB1, CCDC88A, IL10RB, DDX55, SPHK1, ANP32B, PGAP1, KCNE3, IFNL1, CYP4F3, FGFR2, TACR3, NKD2, TMEM9, MYO5A, EXTL3, MCOLN3, GLI2, GPR18, FOXJ1, ONECUT1, ZFP36L1, ZEB2, SLAIN1, INPP5F, PPT2, TRPV4, SLC1A1, SLC9A1, MAP2, CILP, MT-ND6, BAG6, PSMD9, MT-CYB, DUSP29, SLC22A7, SP1, TLR4, EMILIN1, RPLP0, EDN2, TXLNA, CSF1R, MRPL38, RASIP1, YJEFN3, RRAGA, ATXN1, CYP27C1, ARID4A, ATP1A1, MEGF8, EME1, LAMP1, RSRC1, ATG3, ILK, NOTCH1, ERBB2, BAZ1B, BNIP1, BANP, RHEB, H2BC17, ITPKA, SLC4A11, LAPTM5, CNOT10, ITPRIP, BANF1, NLRC5, N4BP2, LOXL1, NBN, EOMES, TMOD3, PDF, MYO5C, DCTN6, SLC2A2, CERS1, LBP, HAP1, CLCF1, CCDC61, CHRNA3, SPON2, TIMP2, FOSL2, MST1, SEMA6C, STK3, CC2D2A, GIT1, MILR1, EIF6, RHOQ, ATG5, PANX2, PPP1CC, IFFO1, BTK, ARL8B, LRFN4, CNGA4, PLK4, PLEKHM1, IL23R, LHFPL4, HAPSTR1, DARS2, ATP2B4, CDC20B, PDE4B, FOXC1, BBS2, AVPR1A, FZD1, KCNJ1, SIX1, SLC6A12, EPPIN, EXOSC6, PTS, CASQ1, BAG4, SIX4, NPR1, ATXN10, SERPINA10, CLN8, BASP1, CARS1, CD52, SLC46A2, CLRN1, ZBTB43, GHITM, DLG4, AURKC, GRIPAP1, IGF2BP1, NR1H2, INHBB, APLN, RIOK3, TREM2, ATP5MC2, CSNK1A1, CLEC4G, APOL3, VSNL1, NCK2, TOM1L1, STXBP2, OS9, SIRT1, CCDC42, AGER, AP2M1, ASPN, AP4B1, IQGAP3, TOMM40L, PPP1CA, IL2RG, AKAP9, LZTS2, ARPC5L, UCP1, POU1F1, WNT3A, FGF16, GLRB, CAMK2D, CNGB3, TREX1, OR10AG1, ITGB8, BRCA1, ANXA2, CAMSAP2, LAMB1, PABPC1, ATF4, RANGRF, ARL2, DTYMK, EHD3, EPHA7, RGS4, TCF7L2, CFHR5, CHADL, ENPP1, PARK7, LGR5, TRAF6, RNMT, SYP, ATP6V0B, TEN1, OAT, GAL3ST1, TMEM41B, KLF7, CASP6, PDE4D, PAK4, VPS28, TXNRD1, INAVA, HECW1, IL1RN, RAB27B, P2RX5, COX7B, AKR1C2, PAX6, PLA2R1, ZMPSTE24, ANKRD53, H2BC6, GHRL, ANAPC2, PDE2A, MDP1, IFT74, DACT3, PCDH15, CYP2U1, TRAIP, AMZ2, BRSK2, ZCWPW1, CACNG2, CCDC182, F7, VPS52, GOSR1, PRNP, NOTCH2, FBP1, LILRB1, ADCY3, DAZ1, CTSG, KIF16B, GBA1, PBX1, TMSB15A, AK7, WDR73, RALA, ATAD5, GSK3A, GTSE1, PRKN, LTBP3, CORO1C, HES6, HTR1B, MBLAC1, CERS2, CNTROB, CDK5RAP3, TACSTD2, LAMA4, SYT3, NLRX1, ARID2, TRIB3, CIDEB, ATP5F1D, CDS2, ZDHHC12, ZSWIM6, CAP2, RND2, LILRA2, LRP2, ZWILCH, GIPR, CARD8, ITPR2, SUFU, KRT27, VSTM2A, NDUFS2, TIMP1, ARL2BP, GBP5, VGF, IL1B, CHRNA2, DYNC1I2, GCG, MYB, PMS2, ELOVL6, NLGN1, HMGN1, ECM1, ATP6AP1, NOX5, HASPIN, MTFMT, IMMP1L, DYNC1I1, TOX4, SCYL2, TMEM64, MAP2K6, GBF1, UBR2, HUWE1, CD38, SLC52A3, CD70, PITX2, IFT172, CLEC16A, BDKRB1, IRF3, SNAPIN, MTSS2, CDO1, TGFB3, FKBP4, PNLIPRP2, P2RX3, MAP3K3, POPDC1, TLR3, DRD2, H2AX, CAMK2N1, MALT1, ATP6V1G1, IGSF1, CTSO, FXYD6, UBE2E3, IMPG1, CHRM3, OTX1, MTIF2, SLC17A7, MYO1C, NMD3, CENPE, DNAH11, APPL1, ARID5B, KL, IRAK1, HLA-B, CBL, CD40, FGD1, PRRT1, RNF32, CENPF, TGFBR1, HLA-DRB3, FAM107A, BMPR1B, ILRUN, EPB41, MSL3, EPO, NMUR2, AGT, TFRC, CALY, CANX, ENG, SF1, AKR1C3, IL10, RAB11FIP3, TMED3, DEFA5, KITLG, RREB1, CCDC39, CCL15, CPNE9, PRKDC, HS2ST1, NT5M, DCUN1D3, ORMDL1, CTSB, DTL, NUP155, ARHGEF2, SLC6A7, IL17A, TMEM14A, GPRC5B, BARX2, PUS7, ATP13A2, DAZAP1, IFNA21, NCBP1, APOD, CDK19, STX1A, BICD2, SFRP2, TCF15, OCA2, ARHGAP28, BRAF, MAP6, CSNK1E, FLCN, PCBP1, SYK, KRT71, AP1M1, SHLD2, BMP6, NME5, PHKG2, WDR48, AMBRA1, MRPL53, CCL2, BMPR2, CD19, DGKZ, RAP1B, FBXO27, ADRB2, GOLGA5, ZBTB7B, TRIM6, TUT7, FOXR1, BRIP1, CX3CL1, CCL11, CCL21, MIEF1, STARD3, SHH, SLC16A4, GLIPR2, PIK3R1, DLL1, CYP19A1, CD274, AXL, CCT7, SNPH, OR10P1, DEFB110, CADM1, KRT6B, NDUFA8, PROM2, AREG, KIFAP3, RAB27A, AP1M2, TGFB1, LMOD1, NPLOC4, NDUFS8, INS, CRB3, NQO1, SLC45A2, CHMP7, KDM1A, SOX10, DNAJC19, ATP1B2, DLG2, GPM6B, AP3S2, CPT1C, ARID5A, KLHDC8B, OASL, IDO1, MPPE1, TRIM22, ERI1, NTF3, SYNCRIP, ARHGAP35, PRTFDC1, GREB1L, AURKA, BRINP1, KLRC4, HOXA13, IER3, MYCBP2, SPHK2, MVK, GAPDHS, HIP1, NCF1, AP1G2, KLF15, LRRK2, CDK16, SOD1, CRK, PHKA1, GATA2, CDC37, DMRT1, CYP7B1, ARRB1, GHRHR, ARMC12, CXCR1, ZNF830, ITGAM, LGALS4, BCAR1, CFAP107, PLEC, APOA2, FBXW8, CACNA1I, CPEB1, MAP2K1, FGF4, ULK4, OXTR, DVL2, PHC1, SULT1C4, OFD1, HIBCH, NME4, SHLD3, NPNT, ALG12, B4GALT3, FLT4, CYP27B1, ATP6V0A2, ADAM8, PRKCA, KLF4, AKR1A1, PSMC6, BAIAP2L1, MYF6, EIF2AK4, FER, C4BPB, TAF12, SYCE2, PLCD1, MED12, DLG1, CFC1B, CCN2, RNLS, IFIH1, SEC24D, USP17L10, GDF11, BMP10, RAD51, GIGYF2, LRRC10, WDR46, LMAN1, HYAL1, PCBP2, STIM1, PTPN1, PLA2G4A, NUF2, GRM4, EFHB, SGTA, ANGPT1, HIPK2, FOXA2, DDX19B, FBXO2, RC3H2, RPS27L, ATP23, LINGO2, DAB2IP, ANK2, DNAJB2, CTNNBIP1, CENPI, HTR6, BHLHE41, MAP3K7, RFTN1, NANOS3, GEN1, ALS2, TRIR, NF2, EFNA5, NOP53, BBS7, S1PR2, VAV2, DNAJB14, IL12RB1, MAP2K7, ANO8, ANGPT2, NPSR1, KAT2B, SARS1, CETP, KPNA2, DIS3, EPAS1, TNN, KAT2A, TBK1, KANK1, ALPL, COG7, CAPN10, CENPS, CAMTA1, GINS1, CLEC2D, FOS, CCT8, GFUS, PPM1K, CAT, LYN, NFKB1, HSPA8, DHX9, IL31RA, JARID2, AGBL2, CD36, DTD1, APC, ANXA9, LHX3, OAS1, PTGER4, IFNK, HDAC3, ASTN2, P3H2, PEA15, CAMSAP3, KIT, SLITRK6, CA7, TCF4, FPR3, LSM6, TARDBP, HSF1, KCNJ3, STAP1, SEC24B, SNTA1, MMP17, KIF1A, GSTO1, MICB, PAF1, SMAD4, SUZ12, BNIP3, HTR3C, PDPK1, CYP2C18, STRA6, APOE, MED17, CLASP1, RHBDF1, MEF2C, CSTL1, SMURF1, GREM1, IL22, WIPI1, SUN2, MEAF6, SCCPDH, IFI6, SEMA4G, LOC102724560, ATP6V1E2, ATAD3B, ATP5F1A, ERBB4, APIP, ANGPTL3, TFAP4, KRT40, SCARB2, H1-6, TONSL, NDUFB5, IFNE, CCL22, HTR2A, RAF1, MMP8, AOC1, MYO1A, HOXD13, CRMP1, OR12D3, RETREG1, CASP1, TAF9, FCGR2B, JAK2, ICAM1, SLC12A1, PTH, MFN2, ITGAV
